Paper: PMC5446300
Gene lists read by software from the paper's tables and supplementary files (Rummagene). Names were converted to human gene symbols, whatever the organism studied; row order is not kept.

Column: nihms845892.nxml--Teff
Caption: of the classic step-wise trafficking paradigm into target lesions of diverse cancers, including melanoma (**Table II**)  Adhesive mediators of Teff cell homing into melanoma and other tumor typesE-selectin, P-selectinE-selectinVCAM-1ICAM-1VAP-1
Genes (12): CCL17 CXCL10 CCR5 CXCL12 CD44 HGF AOC3 SELE ICAM1 CCL27 CCL5 CCL28
